Paper: PMC11895462
Source: Rummagene, which extracts columns of genes from supplementary tables. Genes are given as human symbols even where the study used another organism, and not in the table's order.

Column: iai.00535-24.nxml-TABLE_2-Gene_name
Genes (58): ACOD1 TRIM22 IL24 RSAD2 IL33 IFI6 OAS1 INHBA ELN IFIT3 NFKB2 MX2 EIF2AK2 OAS2 IL1B MMP1 MX1 TRIM14 HCAR2 CXCL3 SAMD9 IFIH1 STAT1 SOD2 DSC1 DAB2 IL36G NPTX1 PHLDA1 CXCL8 MMP9 USP18 IFI44L CSF3 IL32 PARP9 SOCS3 TNFAIP3 XAF1 CXCL2 S100A9 TRAF1 IL1R2 DAPK1 CXCL14 PLSCR1 DSG1 PARP14 IL1A BCL2A1 CXCL1 ALDH1A3 IL23A IFIT1 ANGPTL4 FLG IL6 DTX3L

Column: iai.00535-24-s0004.xlsx-Sheet1-Gene_Name
Genes (132): FIBIN F2RL2 TRIM22 IFI6 CXCL2 NPTX1 ZSCAN31 IL36G BCAM SERPINA1 CXCL1 IFIT1 GFPT2 CYB5R2 EPSTI1 IL32 INHBA MMP9 CLDN14 HSD11B1 TRIM14 ANGPTL4 BLNK MX1 KRT4 HSD17B2 IFIT3 DSG1 HSPB1 IL33 USP18 LFNG S100A7A MMP1 POU2F2 APOBEC3A DIO2 ACOD1 CMPK2 EPHA4 PRDM1 SYT16 SLC7A2 BCL2A1 TERT CSF3 NFKB2 SAMD9 MYO3B RSAD2 BMP2 STC2 EIF2AK2 USH1G ANTXR2 KRT75 STC1 SGCD TNIP3 PLSCR1 TFPI2 SOD2 PHLDA1 PARP9 CHST2 MX2 CRACDL DAB2 DSCAM DAAM2 SOCS3 PARP14 SH2D2A HEPHL1 IFIH1 BMAL2 TNFAIP3 HCAR2 IL1B HCAR3 ELN IL1A BBOX1 IL24 SAMD9L IL13RA2 TMEM132A SLC7A8 IL6 FLG DAPK1 CRABP2 NAV3 SAA1 SERPINB1 SAA2 CXCL14 CTSV OAS1 IL1R2 MAP2 FEZ1 CXCL3 C1QTNF1 LY6K ESM1 S100A7 SP110 FUT8 DSC1 DTX3L TRAF1 CYP27B1 GPR68 ELF3 PAMR1 STAT1 MYL9 SPTSSB CXCL8 IFI44L RPTN ENKUR IL23A OAS2 XAF1 ALDH1A3 S100A9 PRICKLE1 SPRED3 SCARA3 VNN1

Column: iai.00535-24-s0004.xlsx-Sheet1-Mapped_ID
Genes (131): ALDH1A3 SAA1 IFI6 ACOD1 DAAM2 IFIT3 PRICKLE1 MX1 PAMR1 ELN SLC7A8 DAPK1 CXCL14 SAMD9L HSD11B1 IL23A MMP9 FLG IFIH1 KRT4 IL33 LFNG TMEM132A PARP9 BMP2 TNFAIP3 IL1B DIO2 NPTX1 CSF3 ZSCAN31 ANGPTL4 POU2F2 OAS2 DTX3L MX2 IL24 LY6K SPRED3 MAP2 SAMD9 TNIP3 PHLDA1 PLSCR1 DSCAM USP18 RSAD2 USH1G HSD17B2 MMP1 TERT S100A9 DSG1 BMAL2 KRT75 SGCD IL13RA2 EPSTI1 BCAM F2RL2 BCL2A1 EPHA4 CXCL1 SERPINB1 HCAR2 NFKB2 ANTXR2 OAS1 MYO3B SERPINA1 IL1A TRIM22 FUT8 VNN1 CYP27B1 SCARA3 STC1 STAT1 SOD2 ESM1 CXCL8 ENKUR IL36G SOCS3 TFPI2 EIF2AK2 BBOX1 DAB2 GPR68 DSC1 IFI44L SAA2 CTSV FEZ1 CYB5R2 SLC7A2 HCAR3 C1QTNF1 IL32 FIBIN CXCL3 INHBA XAF1 IL1R2 SPTSSB TRAF1 CHST2 ELF3 RPTN CXCL2 HSPB1 IL6 STC2 SH2D2A S100A7 CRABP2 PRDM1 APOBEC3A NAV3 SYT16 HEPHL1 S100A7A TRIM14 MYL9 CMPK2 IFIT1 CLDN14 PARP14 BLNK GFPT2 SP110
